Paper: PMC12043911
Source: Rummagene, which extracts columns of genes from supplementary tables. Genes are given as human symbols even where the study used another organism, and not in the table's order.

Column: 41467_2025_59193_MOESM1_ESM.pdf-2-CXCL13
Genes (20): CCL1, CCL11, CCL17, CCL19, CCL2, CCL20, CCL22, CCL24, CCL27, CCL4, CCL5, CCL7, CX3CL1, CXCL10, CXCL11, CXCL12, CXCL16, IL2, IL4, IL6

Column: 41467_2025_59193_MOESM1_ESM.pdf-2-CXCL13_1
Genes (17): CCL1, CCL11, CCL17, CCL19, CCL2, CCL20, CCL22, CCL27, CCL4, CCL5, CX3CL1, CXCL10, CXCL11, CXCL16, IL2, IL4, IL6
